Gene lists read by software from the paper's tables and supplementary files (Rummagene). Names were converted to human gene symbols, whatever the organism studied; row order is not kept.

Genes (8): API5, ARMCX2, ATF2, CDK9, FOSB, H3-3B, NCOA6, NUP153
Column: 1471-2105-9-S12-S4.nxml--Gene
Caption: To demonstrate how MiRTif is applied in real world, Table **4**  A comparison between MiRTif and three ab initio target predicting software programs, PicTar, miRBase and TargetScan using miR-224, which was discovered to be significantly up-regulated in hepatocellular carcinoma patientsH3F3BAPI5ARMCX2CDK9NCOA6ATF2NUP153FOSB

Paper: PMC2638144
